Paper: PMC3676795
Source: Rummagene, which extracts columns of genes from supplementary tables. Genes are given as human symbols even where the study used another organism, and not in the table's order.

Column: ijms-14-09487.nxml--Target_mRNAs
Caption: miRNA changes in response to H. pylori infection are summarized in **Table 1**  MicroRNAs (miRNAs) change in response to Helicobacter pyloriRAB40CHMGA2MCL1p21ERBB2FGFR2ZEB1, ZEB2BCL2, XIAPABL1EZRROBO1PDK1, 12-3-3PTENIRAK1, TRAF6IKK-ɛ, SMAD4EPB41L3
Genes (11): ABL1, EPB41L3, ERBB2, EZR, FGFR2, HMGA2, MCL1, PTEN, RAB40C, ROBO1, TCEAL1
